Source: Rummagene, which extracts columns of genes from supplementary tables. Genes are given as human symbols even where the study used another organism, and not in the table's order.

Genes (253): ABCG2, ACE2, ADAM10, ADGRG1, ADIPOQ, AIF1, ALDH1A1, AMIGO1, AMIGO2, ANPEP, ANXA1, APOE, AQP1, AQP2, AXL, BCAM, BOC, C9, CADM3, CADM4, CAV1, CCR2, CCR4, CCR6, CD14, CD151, CD163, CD19, CD1C, CD22, CD24, CD27, CD274, CD28, CD33, CD36, CD38, CD3E, CD4, CD40, CD44, CD5, CD63, CD68, CD80, CD81, CD86, CD8A, CD9, CDCP1, CDH1, CDH11, CDH12, CDH13, CDH15, CDH17, CDH2, CDH3, CDH4, CDH5, CDH6, CDHR5, CDON, CEACAM1, CEACAM3, CEACAM4, CEACAM5, CEACAM6, CEACAM7, CEACAM8, CLDN1, CLDN10, CLDN11, CLDN12, CLDN17, CLDN19, CLDN3, CLDN4, CLDN6, CLDN8, CLEC1B, CLEC2A, CLEC4C, CLEC5A, CLEC9A, CLMP, CLSTN1, CPM, CR1, CR2, CSF3R, CSPG4, CTLA4, CUBN, CXADR, CXCL16, CXCL8, CXCR2, CXCR4, DPP4, DSC1, DSC2, DSC3, DSCAM, DSG1, DSG2, DSG3, DSG4, EFNB2, EGFR, EMCN, ENG, EPCAM, EPHA2, ERBB2, ESAM, F11R, FAS, FCGR1A, FN1, FOLH1, GPA33, GPC1, GSN, HAVCR1, HAVCR2, HEPACAM, HLA-A, HLA-DRA, ICAM1, ICAM2, ICAM3, ICAM4, ICOS, IGF2, IL1RAPL1, IL2RA, IL2RB, IL3RA, IL6, IL7R, ILK, ITGA1, ITGA11, ITGA2, ITGA2B, ITGA3, ITGA4, ITGA5, ITGA6, ITGA8, ITGA9, ITGAL, ITGAM, ITGAV, ITGAX, ITGB1, ITGB2, ITGB3, ITGB4, ITGB5, ITGB6, ITGB7, ITGB8, JAM2, JAM3, JAML, KIT, KLRD1, KLRK1, L1CAM, LAG3, LAMP1, LAMP2, LGALS9, LGR5, LRP2, LYN, MADCAM1, MCAM, MICA, MICB, MMP9, MPO, MRC1, MUC1, MUC16, MUC19, MUC4, NCAM1, NCR1, NECTIN1, NECTIN3, NECTIN4, NES, NFASC, NGFR, NLGN1, NPHS1, NT5E, NTRK3, PCDH1, PCDH15, PCDH17, PCDH19, PCDH8, PCDHA1, PCDHGC3, PDCD1, PDPN, PECAM1, PLAU, PLAUR, PLXNB1, PROM1, PTPRC, PTPRJ, RETN, SDC1, SELE, SELL, SIGLEC1, SIGLEC10, SIGLEC11, SIGLEC14, SIGLEC5, SIGLEC6, SIGLEC7, SIGLEC8, SIGLEC9, SIRPA, SLC12A1, SLC12A3, SLC34A1, SLC5A12, SLC5A2, TACSTD2, TENM1, TENM2, TENM4, THBD, TICAM2, TIMP2, TMEM119, TMEM204, TNFRSF9, TPBG, ULBP1, ULBP2, ULBP3, VCAM1, VEGFA, XCR1
Column: JEX2-4-e70058-s001.xlsx-S2-Table_S2_The_PBA-based_bulk-level_proteome_profiling_of_EVs

Genes (980): A1BG, A2M, AAMP, AASDHPPT, ABI3BP, ABRAXAS2, ACACA, ACAN, ACAP2, ACAT2, ACBD3, ACE, ACHE, ACO2, ACTA1, ACTBL2, ACTL6A, ACTN1, ACTN4, ACTR1A, ACTR1B, ACTR2, ACTR3, ADAMTS13, ADAMTSL2, ADAR, ADGRF5, ADGRG6, ADH4, ADH5, ADSL, AEBP1, AFM, AGL, AGRN, AGT, AHCY, AHSG, AKAP12, ALB, ALCAM, ALDH16A1, ALDH7A1, ALDH8A1, ALDOA, ANGPTL2, ANGPTL3, ANGPTL6, ANGPTL7, ANK1, ANKFY1, ANPEP, ANTXR1, ANTXR2, ANXA11, ANXA2, ANXA7, AOX1, AP1G1, AP2A1, AP2B1, AP2M1, AP3B1, AP3D1, APCS, APLP2, APOA1, APOA4, APOA5, APOBR, APOC1, APOC2, APOC3, APOC4, APOD, APOE, APOF, APOH, APOL1, APOM, APP, APRT, ARCN1, ARF4, ARF5, ARHGDIA, ARIH2, ARPC1A, ARPC1B, ARPC2, ARRDC1, ASPN, ASS1, ATP1A1, ATP5F1B, ATP6V1A, ATRN, AZGP1, B3GNT2, BABAM2, BAG5, BCAP31, BCHE, BGN, BHMT, BLMH, BLVRB, BMP1, BMP7, BPGM, BPIFB1, BPNT1, BRCC3, BROX, BSG, BTD, BUB3, BZW1, C1QA, C1QB, C1QC, C1QTNF3, C1R, C1RL, C1S, C2, C3, C4A, C4BPA, C4BPB, C4B_2, C5, C6, C7, C8A, C8B, C8G, C9, CA1, CA2, CAB39, CACNA2D1, CADM1, CALR, CAMP, CAND1, CANX, CAP1, CAPN1, CAPN2, CAPN7, CAPNS1, CAPZA1, CAPZB, CASK, CAT, CAVIN2, CBLN1, CBR1, CCAR1, CCN1, CCT2, CCT3, CCT5, CCT8, CD14, CD151, CD248, CD36, CD44, CD47, CD5L, CDC42, CDH1, CDH11, CDH13, CDH19, CDH23, CDH5, CDH6, CEP55, CETP, CFB, CFD, CFH, CFHR2, CFHR5, CFI, CFL1, CFP, CHD4, CHGA, CHGB, CHMP2A, CHMP4B, CHMP5, CHORDC1, CHST3, CILP, CILP2, CLEC11A, CLEC3B, CLIC1, CLSTN1, CLSTN3, CLU, CMBL, CNDP1, CNOT1, CNTN1, COL12A1, COL15A1, COL1A1, COL1A2, COL5A1, COL6A1, COL6A3, COLEC10, COLEC11, COMP, COMT, COPB2, COPG1, COPS3, COPS5, CORO1A, CORO1B, CORO1C, CP, CPD, CPN1, CPNE8, CPSF1, CRABP2, CRISP3, CRLF1, CRLF3, CRTAC1, CRYZ, CSE1L, CSF1, CSNK2B, CSRP1, CST3, CSTF1, CSTF3, CTH, CTNNB1, CTPS1, CTPS2, CUL1, CUL3, CUL4A, CUL4B, CUL5, CUTC, CYFIP1, DARS1, DBH, DCAF7, DCPH1, DCPS, DCTN1, DCXR, DDAH1, DDX1, DDX17, DDX21, DDX42, DDX5, DERA, DHRS11, DHX9, DIAPH1, DIPK2A, DIPK2B, DKC1, DKK3, DNAAF10, DNAJB11, DNAJC7, DNM1L, DNM3, DPP4, DPT, DPYD, DPYSL2, DPYSL5, DRG2, DSG1, DSG2, DSP, DYNC1H1, DYNC1LI1, ECM1, ECM2, EDIL3, EEF1A2, EEF1B2, EEF1D, EEF1G, EFEMP1, EFEMP2, EFTUD2, EHD3, EIF2B1, EIF2S1, EIF3A, EIF3B, EIF3D, EIF3H, EIF3I, EIF3K, EIF3L, EIF4A1, EIF4A3, EIF4E, EIF4G1, EIF5, EIF5A, EMG1, EMILIN2, EML2, ENO1, ENO2, ENO3, ENPP1, EPB41, EPHX1, EPRS1, ERP44, ESD, ESYT1, ETF1, EXOSC4, EXT2, EXTL2, EZR, F10, F11, F12, F13A1, F5, F7, F9, FAM184A, FARSA, FARSB, FASN, FAT4, FBLN1, FBLN2, FBLN5, FBP1, FCGBP, FCN1, FCN3, FEN1, FERMT2, FERMT3, FETUB, FGA, FGB, FGFBP2, FGG, FHL1, FKBP4, FLG2, FLNA, FLNB, FLNC, FLT4, FMOD, FN1, FNTA, FREM2, FSCN1, FST, FTH1, FTO, GALE, GALNT10, GALNT2, GANAB, GAPDH, GBA1, GBE1, GC, GCLC, GDI1, GDI2, GET3, GGH, GLA, GLIPR2, GLO1, GLOD4, GLRX3, GMPPA, GMPS, GNAI2, GNAS, GNB1, GNB2, GNE, GNPTG, GOLIM4, GOLM1, GP1BA, GPC1, GPC4, GPI, GPLD1, GPS1, GPX3, GRHPR, GSK3A, GSN, GSPT1, GSR, GSTA5, GSTP1, GUCY1A1, HABP2, HADH, HAGH, HBA2, HBB, HBD, HEG1, HGFAC, HGS, HK1, HLA-A, HMBS, HMCN1, HMCN2, HNRNPL, HNRNPM, HNRNPU, HNRNPUL2, HP, HPD, HPR, HPX, HRG, HRNR, HSP90AA1, HSP90AB1, HSP90B1, HSPA13, HSPA2, HSPA4L, HSPA5, HSPA8, HSPB1, HSPD1, HSPG2, HSPH1, HUWE1, IARS1, IDE, IDH1, IGF2R, IGFALS, IGLL1, IGLL5, IGSF3, IGSF8, IL1RAP, IL7R, ILF3, ILK, IMPDH2, INHBC, IPO11, IPO5, IPO7, IPO9, IQGAP2, IRS4, ISOC1, ISYNA1, ITGA2, ITGA2B, ITGA5, ITGA6, ITGB1, ITGB3, ITIH2, ITIH3, ITIH4, JAK3, JCHAIN, JUP, KCTD12, KIF5B, KLKB1, KPNB1, KPRP, KRT1, KRT10, KRT14, KRT2, KRT5, KRT9, LAMA1, LAMA2, LAMA5, LAMB1, LAMC1, LAMP1, LAMP2, LAMTOR3, LAP3, LARS1, LBP, LCAT, LCMT1, LCP2, LDHA, LDHB, LGALS3BP, LGALSL, LIMS1, LPA, LPL, LRBA, LRG1, LRP1, LRRC40, LRRN4, LSM2, LSM8, LTA4H, LTBP1, LTBP2, LTF, LUM, LYVE1, MADCAM1, MAN1A1, MAN2A1, MAN2A2, MAN2C1, MAPK1, MAPRE1, MARCKS, MARCO, MARS1, MASP1, MASP2, MAT2A, MBTPS1, MCAM, MCM4, MCM6, MCM7, MDH1, MGAT1, MGAT2, MIA3, MMP2, MMRN1, MMRN2, MPI, MPST, MRC1, MSRA, MST1, MTA2, MTHFD1, MTREX, MTTP, MXRA8, MYH10, MYH11, MYH9, MYLK, NAA15, NAA50, NADSYN1, NAE1, NAMPT, NAP1L1, NAP1L4, NAPA, NCAM1, NCAN, NCKAP1, NDNF, NDST1, NECAP2, NEK9, NELL2, NEO1, NF2, NID1, NID2, NIT2, NME1, NONO, NOP2, NOP56, NOP58, NOTCH3, NPM1, NRP1, NRP2, NSF, NT5C2, NT5C3B, NT5DC1, NUCLEOLIN, NUP43, OAF, OAT, OGA, OIT3, OLA1, OLFM1, OLFML3, OMD, ORM1, ORM2, OSBP, P4HB, PAAF1, PABPC4, PACSIN3, PAFAH1B1, PALS2, PAM, PANK4, PAPSS1, PARP1, PCBP1, PCDH12, PCDHGC3, PCNA, PCOLCE, PCOLCE2, PCSK9, PCYOX1, PDCD6, PDCD6IP, PDIA4, PEPD, PFAS, PFKL, PFKM, PFN1, PGD, PGK1, PGLS, PGLYRP2, PGM1, PGP, PHGDH, PI16, PIGR, PIP4K2A, PKHD1L1, PKLR, PKM, PLA2G7, PLCB3, PLEK, PLG, PLOD1, PLOD3, PLRG1, PLS1, PLS3, PLTP, PLXDC1, PLXDC2, PLXNB1, PLXNB2, PNP, PNPO, PODXL, POFUT1, POLR1C, POLR2A, POLR3B, PON1, PON3, POSTN, PPA1, PPAT, PPIA, PPIB, PPM1F, PPP1CA, PPP1CB, PPP1CC, PPP2R1A, PPP2R2A, PPP5C, PRDX2, PREP, PRG2, PRG4, PRKACA, PRKCSH, PRMT1, PROC, PROCR, PROS1, PRP4K, PRPF19, PRPF4, PRPS1, PRPSAP2, PSAT1, PSMA2, PSMA3, PSMA5, PSMA6, PSMA7, PSMB2, PSMB3, PSMB4, PSMB5, PSMB6, PSMC2, PSMC3, PSMC4, PSMC5, PSMD12, PSMD13, PSMD14, PSMD3, PSMD5, PSMD6, PSME2, PSME3, PSME4, PTER, PTGES3, PTK7, PTPN6, PTPRF, PTPRG, PTPRJ, PTPRM, PTPRS, PTPRZ1, PTX3, PUS3, PVR, PYGB, PYGM, PYROXD2, PZP, QDPR, QSOX1, RAB18, RAB1A, RAB21, RAB2A, RAB35, RAB4A, RAB5A, RAB5B, RAB6A, RAB8A, RAB8B, RAC1, RACK1, RAE1, RAN, RANBP1, RARS1, RASA1, RBBP4, RBM8A, RBP1, RBP4, RCC1, RCC2, RDX, RELN, RHOA, ROCK1, ROCK2, RPA1, RPL10A, RPL11, RPL15, RPL17, RPL18, RPL22, RPL23, RPL27A, RPL28, RPL3, RPL6, RPLP0, RPP30, RPS10, RPS11, RPS15A, RPS16, RPS18, RPS2, RPS23, RPS24, RPS6, RPS6KA3, RPS8, RPS9, RTCB, RUVBL1, SAA4, SARS1, SART3, SCFD1, SCLY, SCRN2, SEC13, SEC23A, SEC23IP, SEC24C, SEC24D, SELENOP, SELPLG, SEMA3G, SEMA4B, SEMA6D, SEPTIN2, SEPTIN8, SEPTIN9, SERINC1, SERINC5, SERPINA1, SERPINA10, SERPINA3, SERPINA4, SERPINA6, SERPINB3, SERPINC1, SERPIND1, SERPINE2, SERPINF1, SERPINF2, SERPING1, SETD3, SEZ6L, SEZ6L2, SF3A1, SF3B3, SH3GL1, SH3GLB1, SHBG, SLC1A5, SLC2A1, SLC44A1, SLC4A1, SLC7A5, SMARCA5, SMC1A, SMC3, SMC4, SMPDL3B, SNRNP200, SNRPA1, SNRPD1, SNRPD2, SNRPD3, SNRPE, SNRPF, SNX2, SNX5, SNX6, SOD3, SORD, SPARC, SPARCL1, SPON1, SPP1, SPTA1, SRC, SRM, SRPK1, SSB, SSC5D, ST3GAL6, ST8SIA4, STAT1, STOM, STRAP, STRN, SUPT5H, SUPT6H, SUSD5, SVEP1, TAGLN2, TARDBP, TATDN3, TF, TFRC, TGFBI, TGFBR3, THBS1, THBS2, THBS3, THBS4, THOP1, THYN1, TIGAR, TIMP1, TIMP2, TKFC, TKT, TLN1, TM9SF2, TNC, TNPO1, TNXB, TOLLIP, TOMM70, TOP1, TOP2A, TOP2B, TPI1, TPM4, TRIM28, TRMT6, TRNT1, TSNAX, TSPAN14, TSPAN9, TTC38, TTN, TTR, TUBA4A, TUBB1, TUBB3, TUBB6, UBA2, UBA6, UBE2O, UBLCP1, UGP2, USO1, USP14, USP39, USP5, UXS1, VASN, VASP, VAT1, VBP1, VCAM1, VCAN, VCL, VCP, VPS35, VPS4A, VPS4B, VTN, VWF, WARS1, WDR1, WDR12, WDR26, WDR82, XPO1, XPO7, XRCC5, XRCC6, XRN2, XYLB, YWHAB, YWHAE, YWHAG, YWHAH, ZC3HAV1
Column: JEX2-4-e70058-s001.xlsx-S4-Table_S4_The_LC-MS_MS-based_entire_EV_proteome_profiling

Genes (968): A1BG, A2M, AARS1, ABCE1, ABCF1, ABI3BP, ACAN, ACBD3, ACHE, ACLY, ACO1, ACOT7, ACTA1, ACTBL2, ACTN1, ACTN4, ADAM10, ADAMTS1, ADAMTS13, ADGRF5, ADGRG6, ADH4, ADIPOQ, ADK, ADRM1, ADSS2, AFM, AFP, AGO2, AGRN, AGT, AHSA1, AHSG, AIMP2, AKR1A1, AKR1B1, AKR1D1, AKR7A2, ALAD, ALB, ALDH16A1, ALDH1A1, ALDH1L1, ALDH9A1, ALDOA, ALDOB, ALDOC, AMBP, AMDHD1, AMOT, AMPD2, ANGPTL3, ANGPTL6, ANK1, ANPEP, ANTXR1, ANTXR2, ANXA2, ANXA4, ANXA5, ANXA6, AP1B1, AP1M1, AP1S1, AP2A1, AP2A2, APCS, APEH, APEX1, APMAP, APOA1, APOA2, APOA4, APOA5, APOB, APOC1, APOC2, APOC3, APOC4, APOD, APOE, APOF, APOH, APOL1, APOM, APP, APPL1, ARCN1, ARF6, ARHGAP1, ARHGAP45, ARPC4, ARRB1, ARRDC1, ASL, ASNS, ASS1, ATG7, ATIC, ATP1A1, ATP1B3, ATP2B1, ATP5F1B, ATP6V1B2, ATP6V1E1, ATP6V1H, ATRN, AZGP1, B3GNT2, B4GALT4, B4GAT1, BCCIP, BCHE, BDH2, BGN, BLMH, BLVRA, BLVRB, BMP1, BPGM, BSG, BTD, BZW2, C1QA, C1QB, C1QC, C1QTNF3, C1R, C1RL, C1S, C2, C3, C4A, C4BPA, C4BPB, C4B_2, C5, C6, C7, C8A, C8B, C8G, C9, CA1, CA2, CACYBP, CAD, CALR, CAMP, CAND1, CAP1, CAPN1, CAPN2, CAPZA2, CARM1, CARS1, CASP6, CAT, CAVIN2, CBS, CCT3, CCT4, CCT6A, CCT7, CCT8, CD109, CD14, CD248, CD2AP, CD36, CD44, CD47, CD5L, CD63, CD81, CD82, CD9, CDC37, CDC40, CDC42, CDH5, CDK1, CDK2, CERT1, CETP, CFAP20, CFB, CFD, CFH, CFHR2, CFI, CFL1, CFP, CHL1, CHMP1A, CHMP1B, CHMP4A, CHMP4B, CHST3, CKAP5, CKB, CKM, CKMT1B, CLEC11A, CLEC3B, CLIC1, CLIC4, CLTC, CLU, CLUH, CNDP1, CNDP2, CNN2, CNP, CNTN1, COL12A1, COL14A1, COL15A1, COL18A1, COL1A1, COL3A1, COL5A1, COL6A1, COL6A2, COL6A3, COL6A6, COLEC10, COLEC11, COMP, COPA, COPB1, COPS2, COPS3, COPS4, COPS6, CORO1A, COTL1, CP, CPB2, CPN1, CPN2, CPNE1, CPNE3, CPOX, CPSF1, CRISP3, CRTAC1, CSAD, CSF1R, CSPG4, CTBP1, CTBP2, CTNNA1, CTPS1, CUL2, CXADR, CYB5R3, CZIB, DAPK2, DBH, DDB1, DDI2, DDX39B, DDX3X, DDX6, DERA, DHX15, DHX36, DIP2B, DIS3, DKK3, DNAJA1, DNAJA2, DNM2, DNPEP, DPP3, DPP4, DPP9, DPYS, DPYSL3, DRG1, DSG1, DSTN, DYNC1I2, ECHDC1, ECM1, ECPAS, EEF1G, EEF2, EFEMP1, EFEMP2, EGFL7, EHD1, EHD4, EIF2S2, EIF2S3, EIF3D, EIF3E, EIF3F, EIF3I, EIF3M, EIF4A2, EIF5, EIF5B, EIF6, ELAC2, ELOB, ELP1, ELP3, EML4, ENO1, EPB41, EPB42, EPPK1, ERP44, EXOSC2, EXOSC9, EXT1, EXTL2, EZR, F10, F11R, F12, F13A1, F13B, F2, F5, F7, F8, F9, FABP5, FAHD2A, FAP, FARP1, FAT1, FAT4, FBLN1, FBLN2, FBLN5, FBN1, FBXL18, FBXO22, FCGBP, FCN1, FCN2, FCN3, FERMT3, FETUB, FGA, FGB, FGFBP2, FGG, FH, FHOD1, FLNA, FLOT1, FLOT2, FMOD, FN1, FN3KRP, FTL, FUCA1, G6PD, GAL3ST1, GALK1, GALM, GALNT7, GALT, GANAB, GAPDH, GARS1, GART, GC, GCN1, GDI2, GEMIN5, GET3, GFPT1, GGH, GGPS1, GLIPR2, GLMN, GMDS, GMPPB, GNAI2, GNAS, GNB1, GNB2, GNB4, GNG12, GNPTG, GP1BA, GP1BB, GPLD1, GPS1, GPX3, GRWD1, GSN, GSR, GSTM2, GSTM3, GSTO1, GSTP1, GUCY1B1, GYS1, H6PD, HABP2, HAL, HARS1, HAT1, HBA2, HBB, HBD, HCFC1, HDAC1, HDAC2, HEG1, HGD, HGFAC, HK2, HLA-A, HMCN1, HMCN2, HMGCS1, HNRNPA2B1, HNRNPA3, HNRNPK, HNRNPUL1, HP, HPR, HPRT1, HPX, HRG, HRNR, HS6ST2, HSP90AA1, HSP90AB1, HSP90B1, HSPA4, HSPA5, HSPA8, HSPB1, HSPD1, HSPG2, HTRA1, HUWE1, HYOU1, IGF2R, IGFALS, IGLL1, IGLL5, IGSF8, IL1RAP, ILF2, ILK, INHBC, IPO7, IQGAP1, IST1, ITGA2, ITGA2B, ITGB1, ITGB3, ITIH1, ITIH2, ITIH3, ITIH4, JCHAIN, JUP, KARS1, KCTD12, KHDRBS1, KLKB1, KNG1, KPNA2, KPNA4, KPNB1, KPRP, KRT1, KRT10, KRT14, KRT16, KRT2, KRT5, KRT9, KYAT3, LAMA1, LAMA2, LAMB1, LAMC1, LAMP1, LAMP2, LANCL1, LANCL2, LBP, LCAT, LDHA, LDHB, LDLR, LGALS3BP, LIMS1, LMAN2, LPA, LPL, LRP1, LRRC47, LSM6, LSM8, LTBP2, LTF, LUM, LYN, LYPLAL1, LYVE1, M6PR, MADCAM1, MAGED2, MAN1A1, MAN2B1, MAP2K1, MAPK14, MAPK3, MAPRE2, MARCKS, MARCKSL1, MARCO, MASP1, MASP2, MAT1A, MAT2B, MBL2, MCAM, MCM2, MCM5, MCM6, MCTS1, MDH2, ME1, MEMO1, MEP1A, MFGE8, MGAT1, MINDY3, MITD1, MMP2, MMRN1, MMRN2, MON2, MPP1, MPZL1, MRC2, MSN, MST1, MTAP, MTHFR, MTR, MTTP, MVB12A, MXRA5, MYG1, MYL6, MYO1C, MYO6, NAA10, NACA, NANS, NAP1L4, NARS1, NBEAL2, NCAM1, NCBP1, NCKAP1, NDST1, NIBAN1, NIBAN2, NID1, NID2, NIF3L1, NLE1, NLN, NME1, NMRAL1, NMT1, NOL6, NPEPPS, NRBP1, NRDC, NRP1, NRP2, NT5C, NUCLEOLIN, NUDC, NUDT12, NUDT21, NUDT5, NUTF2, OAF, OGFOD1, OGN, OIT3, OLFM1, OMD, ORM1, ORM2, OSGEP, OTUB1, P3H1, P4HA1, P4HB, PA2G4, PACSIN2, PAH, PAICS, PAK1IP1, PAK2, PARVB, PBLD, PCBP2, PCDH12, PCDHGC3, PCOLCE, PCSK9, PCYOX1, PDCD6IP, PDE5A, PDGFC, PDGFRB, PDIA3, PDIA6, PDXP, PEBP1, PFKM, PFKP, PFN1, PGAM1, PGAM4, PGD, PGK1, PGLYRP2, PGM2, PGM3, PIGR, PIK3CG, PITHD1, PITPNB, PKHD1L1, PKM, PLA2G7, PLAT, PLCG2, PLD3, PLEK, PLG, PLOD1, PLTP, PLXDC1, PLXDC2, PLXNB1, PLXNB2, PMM2, PNP, PODXL, POLR2E, POLR2G, POLR3C, PON1, PON3, POSTN, PPCS, PPIA, PPIB, PPIC, PPIL1, PPME1, PPP1R7, PPP2R5A, PPP4C, PPP4R3A, PPP6C, PRDX1, PRDX2, PRDX6, PRG2, PRG4, PRKACB, PRKAR1A, PRKAR2A, PRKD2, PRKDC, PRMT5, PROC, PROCR, PROS1, PROZ, PRP4K, PRPF8, PRPSAP1, PRXL2B, PSMA1, PSMA2, PSMA3, PSMA4, PSMA6, PSMA7, PSMB1, PSMB2, PSMB3, PSMB5, PSMB6, PSMC1, PSMC2, PSMC4, PSMC5, PSMC6, PSMD1, PSMD10, PSMD11, PSMD13, PSMD2, PSMD3, PSMD7, PSMD8, PTBP1, PTGDS, PTGES3, PTGFRN, PTPA, PTPN11, PTPRD, PTPRF, PTPRG, PTPRJ, PTPRK, PTPRS, PTPRZ1, PTX3, PUS7, PVR, PXDN, PYCR3, PYGB, PYGL, PYROXD2, QARS1, QDPR, QSOX1, QSOX2, RAB14, RAB1A, RAB21, RAB5C, RAB6A, RAB7A, RAB8A, RABGGTA, RAN, RANGAP1, RAP1A, RAP1GAP2, RASGRP2, RBBP4, RBBP7, RBP4, RECQL, RELN, RGN, RHOA, RHOB, RHOG, RNF123, RNMT, RNPEP, RO60, RPA2, RPL12, RPL13, RPL14, RPL18, RPL30, RPL4, RPL5, RPL7, RPL7A, RPL8, RPS12, RPS13, RPS20, RPS25, RPS3, RPS3A, RPS4X, RPS5, RPS7, RPSA, RRAS2, RRM1, RRP9, RSU1, RUVBL2, SAA4, SAE1, SCAMP3, SCLY, SCYL2, SDCBP, SDK1, SEC23B, SEC31A, SELENBP1, SELENOP, SELL, SELPLG, SEMA3A, SEMA3F, SEMA4C, SEMA7A, SEPTIN11, SEPTIN2, SEPTIN6, SEPTIN7, SERPINA1, SERPINA10, SERPINA3, SERPINA4, SERPINA6, SERPINA7, SERPINC1, SERPIND1, SERPINF1, SERPINF2, SERPING1, SERPINH1, SF3A3, SF3B1, SFPQ, SGCE, SHBG, SHMT1, SLC16A1, SLC2A1, SLC3A2, SLC44A1, SLC4A1, SLC7A1, SLK, SMU1, SND1, SNRNP40, SNRPB2, SNU13, SNX1, SPARC, SPARCL1, SPP2, SPTA1, SPTB, SRC, SRGN, SRPX, SSC5D, SSRP1, ST3GAL6, STAT3, STIP1, STOM, STXBP2, STXBP3, SUPT16H, SUPT5H, SVEP1, SYNCRIP, TALDO1, TARS1, TBCD, TCP1, TF, TFG, TFPI, TFRC, TG, TGFBI, THBS1, THBS2, THBS3, THBS4, TIE1, TIMP3, TLE3, TLN1, TLN2, TNC, TNXB, TOP2A, TPI1, TPM3, TPP2, TRAP1, TRMT1, TRMT61A, TSG101, TSLIG3A, TSN, TSPAN14, TSPAN6, TSPAN9, TTLL12, TTN, TTR, TTYH3, TUBA4A, TUBB, TUBB1, TUBB3, TUBB4A, TWF2, TXN, TXNDC5, U2AF2, UAP1, UBA1, UBA3, UBE2L3, UBE2M, UBE2O, UBR4, UCHL3, UGDH, UGGT1, UMPS, UPF1, UROC1, USP15, USP5, USP7, USP9X, VARS1, VAT1, VCAM1, VCAN, VCL, VCP, VPS26A, VPS28, VPS29, VPS45, VTA1, VTN, VWF, WDFY1, WDR1, WDR44, WDR5, WDR77, WNK1, XPNPEP1, XPO5, XPOT, XPR1, XRCC6, XYLT2, YARS1, YBX1, YWHAB, YWHAE, YWHAG, YWHAH, YWHAQ, YWHAZ
Column: JEX2-4-e70058-s001.xlsx-S4-Unnamed_5

Genes (129): ABCG2, ADAM10, ADGRG1, ADIPOQ, ALDH1A1, AMIGO1, AMIGO2, ANPEP, ANXA1, AXL, BCAM, BOC, CADM3, CADM4, CAV1, CCR2, CCR6, CD151, CD22, CD24, CD27, CD274, CD33, CD36, CD44, CD63, CD81, CD9, CDCP1, CDH1, CDH11, CDH12, CDH13, CDH15, CDH17, CDH2, CDH3, CDH4, CDH5, CDH6, CDHR5, CDON, CEACAM1, CEACAM3, CEACAM4, CEACAM5, CEACAM6, CEACAM7, CEACAM8, CLDN1, CLDN10, CLDN11, CLDN12, CLDN17, CLDN19, CLDN3, CLDN4, CLDN6, CLDN8, CLEC1B, CLEC2A, CLEC5A, CLMP, CLSTN1, CPM, CSPG4, CTLA4, CXADR, CXCL16, CXCL8, CXCR4, DPP4, DSC1, DSC2, DSC3, DSCAM, DSG1, DSG2, DSG3, DSG4, EFNB2, EGFR, EMCN, EPCAM, EPHA2, ERBB2, ESAM, F11R, FN1, FOLH1, GPA33, GPC1, GSN, HEPACAM, HLA-A, HLA-DRA, ICAM1, ICAM2, ICAM3, ICAM4, IL1RAPL1, IL6, ILK, ITGA1, ITGA11, ITGA2, ITGA2B, ITGA3, ITGA4, ITGA5, ITGA6, ITGA8, ITGA9, ITGAL, ITGAM, ITGAV, ITGAX, ITGB1, ITGB2, ITGB3, ITGB4, ITGB5, ITGB6, ITGB7, ITGB8, JAM2, JAM3, JAML, KIT
Column: JEX2-4-e70058-s001.xlsx-S7-Table_S7_The_list_of_EV_surface_proteins_quantified_by_PBA

Genes (124): ACE2, AIF1, APOE, AQP1, AQP2, C9, CCR4, CD14, CD163, CD19, CD1C, CD28, CD38, CD3E, CD4, CD40, CD5, CD68, CD80, CD86, CD8A, CLEC4C, CLEC9A, CR1, CR2, CSF3R, CUBN, CXCR2, ENG, FAS, FCGR1A, HAVCR1, HAVCR2, ICOS, IGF2, IL2RA, IL2RB, IL3RA, IL7R, KLRD1, KLRK1, L1CAM, LAG3, LAMP1, LAMP2, LGALS9, LGR5, LRP2, LYN, MADCAM1, MCAM, MICA, MICB, MMP9, MPO, MRC1, MUC1, MUC16, MUC19, MUC4, NCAM1, NCR1, NECTIN1, NECTIN3, NECTIN4, NES, NFASC, NGFR, NLGN1, NPHS1, NT5E, NTRK3, PCDH1, PCDH15, PCDH17, PCDH19, PCDH8, PCDHA1, PCDHGC3, PDCD1, PDPN, PECAM1, PLAU, PLAUR, PLXNB1, PROM1, PTPRC, PTPRJ, RETN, SDC1, SELE, SELL, SIGLEC1, SIGLEC10, SIGLEC11, SIGLEC14, SIGLEC5, SIGLEC6, SIGLEC7, SIGLEC8, SIGLEC9, SIRPA, SLC12A1, SLC12A3, SLC34A1, SLC5A12, SLC5A2, TACSTD2, TENM1, TENM2, TENM4, THBD, TICAM2, TIMP2, TMEM119, TMEM204, TNFRSF9, TPBG, ULBP1, ULBP2, ULBP3, VCAM1, VEGFA, XCR1
Column: JEX2-4-e70058-s001.xlsx-S7-Unnamed_4

Genes (32): ADAM10, CAV1, CD63, CD81, CD9, GPC1, ITGA1, ITGA11, ITGA2, ITGA2B, ITGA3, ITGA4, ITGA5, ITGA6, ITGA8, ITGA9, ITGAL, ITGAM, ITGAV, ITGAX, ITGB1, ITGB2, ITGB3, ITGB4, ITGB5, ITGB6, ITGB7, ITGB8, LAMP1, LAMP2, NT5E, SDC1
Column: JEX2-4-e70058-s001.xlsx-S9-Table_S9_Comparison_of_the_expression_levels_of_classic_EV_markers_and_the_percentages_of_EVs_expressing_these_markers_based_on_ANOVA_analysis

Genes (26): CD47, CD63, CD81, CD82, CD9, GNA11, GNA12, GNA13, GNA14, GNA15, ITGA1, ITGA10, ITGA11, ITGA2, ITGA2B, ITGA3, ITGA4, ITGA5, ITGA6, ITGA7, ITGA8, ITGA9, ITGAD, ITGAE, ITGAV, STEAP3
Column: JEX2-4-e70058-s001.xlsx-S10-Table_S10_The_list_of_MISEV-reported_EV-related_markers_and_non-EV_co-isolated_structures

Genes (24): ADAM10, BSG, CD59, GPC1, ITGAL, ITGAM, ITGAX, ITGB1, ITGB2, ITGB3, ITGB4, ITGB5, ITGB6, ITGB7, ITGB8, LAMP1, LAMP2, NT5E, SDC1, SDC2, SDC3, SDC4, TFR2, TSG101
Column: JEX2-4-e70058-s001.xlsx-S10-Unnamed_1

Genes (23): ARRDC1, CAV1, CAV2, CAV3, CHMP1A, CHMP1B, CHMP2A, CHMP2B, CHMP3, CHMP4A, CHMP4B, CHMP4C, CHMP5, CHMP6, CHMP7, FLOT1, FLOT2, HSPA8, PDCD6IP, SDCBP, TSG101, VPS4A, VPS4B
Column: JEX2-4-e70058-s001.xlsx-S10-Unnamed_3

Genes (26): ACTA1, ACTA2, ACTB, ACTC1, ACTG1, ACTG2, GAPDH, HSP90AB1, TUBA1A, TUBA1B, TUBA1C, TUBA3C, TUBA3D, TUBA3E, TUBA4A, TUBA8, TUBB, TUBB1, TUBB2A, TUBB2B, TUBB3, TUBB4A, TUBB4B, TUBB6, TUBG1, TUBG2
Column: JEX2-4-e70058-s001.xlsx-S10-Unnamed_4

Genes (14): AGO1, AGO2, AGO3, ALB, APOA1, APOA2, APOB, UMOD, YWHAB, YWHAE, YWHAG, YWHAH, YWHAQ, YWHAZ
Column: JEX2-4-e70058-s001.xlsx-S10-Unnamed_6

Genes (5): AGO4, HSPA13, LDHA, LDHB, TGFBI
Column: JEX2-4-e70058-s001.xlsx-S10-Unnamed_7

Genes (249): ABCG2, ACE2, ADAM10, ADGRG1, ADIPOQ, AIF1, ALDH1A1, AMIGO1, AMIGO2, ANPEP, ANXA1, APOE, AQP1, AQP2, AXL, BCAM, BOC, C9, CADM3, CADM4, CAV1, CCR2, CCR4, CCR6, CD14, CD151, CD163, CD19, CD22, CD24, CD27, CD274, CD28, CD33, CD36, CD38, CD3E, CD4, CD40, CD44, CD5, CD63, CD68, CD80, CD81, CD86, CD8A, CD9, CDCP1, CDH1, CDH11, CDH12, CDH13, CDH15, CDH17, CDH2, CDH3, CDH4, CDH5, CDH6, CDHR5, CEACAM1, CEACAM3, CEACAM4, CEACAM5, CEACAM6, CEACAM7, CEACAM8, CLDN1, CLDN10, CLDN11, CLDN12, CLDN17, CLDN19, CLDN3, CLDN4, CLDN6, CLDN8, CLEC1B, CLEC2A, CLEC4C, CLEC5A, CLEC9A, CLMP, CLSTN1, CPM, CR1, CR2, CSF3R, CSPG4, CTLA4, CUBN, CXADR, CXCL16, CXCL8, CXCR2, CXCR4, DPP4, DSC1, DSC2, DSC3, DSCAM, DSG1, DSG2, DSG3, DSG4, EFNB2, EGFR, EMCN, ENG, EPCAM, EPHA2, ERBB2, F11R, FAS, FCGR1A, FN1, FOLH1, GPA33, GPC1, GSN, HAVCR1, HAVCR2, HEPACAM, HLA-A, HLA-DRA, ICAM1, ICAM2, ICAM3, ICAM4, ICOS, IGF2, IL1RAPL1, IL2RA, IL2RB, IL3RA, IL6, IL7R, ILK, ITGA1, ITGA11, ITGA2, ITGA2B, ITGA3, ITGA4, ITGA5, ITGA6, ITGA8, ITGA9, ITGAL, ITGAM, ITGAV, ITGAX, ITGB1, ITGB2, ITGB3, ITGB4, ITGB5, ITGB6, ITGB7, ITGB8, JAM2, JAM3, JAML, KIT, KLRD1, KLRK1, L1CAM, LAG3, LAMP1, LAMP2, LGALS9, LGR5, LRP2, LYN, MADCAM1, MCAM, MICA, MICB, MMP9, MPO, MRC1, MUC1, MUC16, MUC19, NCAM1, NCR1, NECTIN1, NECTIN3, NECTIN4, NES, NFASC, NGFR, NLGN1, NPHS1, NT5E, NTRK3, PCDH1, PCDH15, PCDH17, PCDH19, PCDH8, PCDHA1, PCDHGC3, PDCD1, PDPN, PECAM1, PLAU, PLAUR, PLXNB1, PROM1, PTPRC, PTPRJ, RETN, SDC1, SELE, SELL, SIGLEC1, SIGLEC10, SIGLEC11, SIGLEC14, SIGLEC5, SIGLEC6, SIGLEC7, SIGLEC8, SIGLEC9, SIRPA, SLC12A1, SLC12A3, SLC34A1, SLC5A12, SLC5A2, TACSTD2, TENM1, TENM2, TENM4, THBD, TICAM2, TIMP2, TMEM119, TMEM204, TNFRSF9, TPBG, ULBP1, ULBP2, ULBP3, VCAM1, VEGFA, XCR1
Column: JEX2-4-e70058-s001.xlsx-S11-Table_S11_The_significantly_upregulated_surface_proteins_in_EVs_expressing_only_one_protein_in_each_technology_group

Genes (26): APOE, CD151, CD36, CD5, CD81, CD9, CDH12, CLMP, CR1, DSG1, DSG2, EGFR, IL1RAPL1, ITGA1, ITGA4, ITGB1, L1CAM, LGR5, NLGN1, NT5E, PECAM1, SELL, SIGLEC5, TACSTD2, THBD, TNFRSF9
Column: JEX2-4-e70058-s001.xlsx-S12-Table_S12_Statistical_analysis_of_the_marker_proteins_of_each_EV_subpopulation_based_on_PBA_measurement

Genes (7): CD81, CD82, CD9, GAPDH, HSPA8, ITGB1, SDCBP
Column: JEX2-4-e70058-s001.xlsx-S13-Unnamed_4

Genes (316): AAMP, AASDHPPT, ACACA, ACAP2, ACTL6A, ACTR1B, ACTR2, ACTR3, ADAR, ADH5, ADK, ADSL, ADSS2, AHSA1, ALDH7A1, ALDH8A1, ANGPTL2, ANKFY1, AOX1, AP2B1, AP2M1, AP3B1, AP3D1, ARHGDIA, ARIH2, ARPC1A, ARPC2, B4GALT4, BAG5, BCAP31, BHMT, BMP7, BPNT1, BUB3, BZW1, CAPNS1, CCAR1, CCT2, CCT5, CD151, CHD4, CHMP2A, CHMP5, CKM, CLSTN3, CMBL, CNN2, COL1A2, COMT, COPB2, COPG1, CORO1B, CORO1C, CPNE3, CPNE8, CPOX, CRABP2, CRLF3, CSE1L, CSRP1, CSTF1, CTPS2, CUL1, CUL4B, CUTC, CXADR, CYFIP1, DCPH1, DCTN1, DDAH1, DDX42, DDX5, DHX9, DIPK2A, DIPK2B, DNAAF10, DNAJB11, DNAJC7, DNM3, DPP3, DPYSL2, DYNC1I2, ECPAS, EEF1B2, EEF1D, EFTUD2, EHD3, EIF2S1, EIF3A, EIF3B, EIF3E, EIF3F, EIF3H, EIF3L, EIF4A2, EIF4E, EIF4G1, EIF5A, ELOB, EMG1, EML2, ENO2, EPHX1, ESD, ESYT1, ETF1, EXOSC2, FAM184A, FARSB, FASN, FEN1, FERMT2, FH, FLNB, FLNC, FNTA, FTH1, FTL, FTO, FUCA1, GALM, GALNT7, GLA, GLO1, GLOD4, GMPPA, GMPS, GNE, GSPT1, HADH, HAT1, HK1, HMBS, HNRNPA3, HNRNPK, HNRNPL, HNRNPUL2, HPD, HSPA2, IDE, ILF3, IMPDH2, IPO5, IPO9, IQGAP2, ISOC1, IST1, ISYNA1, KIF5B, KPNA2, LAMTOR3, LARS1, LRBA, LRRC40, LSM2, LTA4H, M6PR, MAN2C1, MAPRE2, MAT2A, MBTPS1, MCM4, MCM7, MPZL1, MSRA, MTA2, MTHFD1, MTREX, MXRA8, MYL6, MYLK, NAA15, NADSYN1, NAE1, NECAP2, NF2, NIT2, NONO, NOP2, NOP58, NPM1, NT5C3B, NT5DC1, NUDT21, NUP43, OGA, OLA1, OLFML3, OSBP, PAFAH1B1, PALS2, PANK4, PARP1, PCBP1, PCNA, PFAS, PFKL, PGAM4, PGLS, PGM1, PGM3, PLCB3, PLRG1, PLS1, PNPO, POLR1C, POLR2A, PPP1CA, PPP1CB, PPP1CC, PPP2R2A, PRKAR1A, PRMT1, PRPF19, PRPF4, PRPF8, PRPS1, PSAT1, PSMA5, PSMB4, PSMD12, PSMD5, PSMD6, PSME2, PSME3, PSME4, PTER, PTK7, PTPN6, PTPRK, PTPRM, RAB18, RAB4A, RAB5A, RAB5B, RAB8B, RAE1, RANBP1, RCC1, RHOB, ROCK1, RPA1, RPL11, RPL15, RPL17, RPL28, RPP30, RPS10, RPS11, RPS15A, RPS16, RPS18, RPS6, RPS6KA3, RPS9, RRAS2, SART3, SCRN2, SEC13, SEC23IP, SEC24C, SEC24D, SEMA3F, SEMA3G, SEMA4B, SEMA6D, SEPTIN11, SEPTIN9, SERINC1, SF3B3, SH3GL1, SLC7A1, SMARCA5, SMC1A, SMPDL3B, SNRNP200, SNRPD2, SNRPE, SNU13, SRPK1, STAT1, STIP1, STRN, TAGLN2, TARDBP, TARS1, TGFBR3, THOP1, TIGAR, TKT, TM9SF2, TOLLIP, TOP1, TOP2B, TRAP1, TRMT6, TRNT1, UBA1, UBA2, UBA6, UBE2M, USO1, USP39, UXS1, VASP, VPS45, VPS4B, WARS1, WDFY1, WDR12, WDR26, XPOT, XRCC5, XRN2, XYLT2, YARS1
Column: JEX2-4-e70058-s001.xlsx-S15-Table_S15_The_list_of_technique-detected-only_proteins

Paper: PMC12199058 (part 1 of 2)
